Paper: PMC8870515
Gene lists read by software from the paper's tables and supplementary files (Rummagene). Names were converted to human gene symbols, whatever the organism studied; row order is not kept.

Column: pcbi.1009863.s002.docx-0-RBP; pcbi.1009863.s005.docx-0-In_vitro_data_RNAcompete
Caption: **S2 Table**  Detailed comparisons between RBP-ADDA and other methods.(DOCX)  Click here for additional data file
Genes (25): FMR1, FUS, FXR1, FXR2, HNRNPA1, HNRNPC, HNRNPK, HNRNPL, IGF2BP2, IGF2BP3, KHDRBS1, MATR3, PABPC4, PABPN1, PCBP1, PCBP2, PTBP1, RBM5, SFPQ, SRSF1, SRSF7, SRSF9, TARDBP, TIA1, U2AF2
